Source: Rummagene, which extracts columns of genes from supplementary tables. Genes are given as human symbols even where the study used another organism, and not in the table's order.

Genes (12): TRIM22, SIDT2, OR52A5, HBD, OR51S1, OR52A1, OR51B5, HBG2, TRIM6, CADM3, TRIM34, OR51V1
Column: fbinf-05-1671626.nxml-TABLE_2-Gene_n_14

Genes (12): NOTCH4, FCER1A, TRIM5, AGER, HLA-G, HLA-DQB1, RRM1, HLA-DRB1, ACKR1, STIM1, HBG2, HLA-A
Column: Table1.xlsx-Agents_interact_with_12_genes-gene

Genes (11): HLA-A, AGER, STIM1, HLA-G, TRIM5, ACKR1, HLA-DQB1, NOTCH4, HLA-DRB1, FCER1A, RRM1
Column: Table1.xlsx-78_Approved_agent_with_11_genes-gene

Genes (5): HLA-A, HLA-DRB1, FCER1A, NOTCH4, HLA-G
Column: Table1.xlsx-20_drugs_interact_with_6_genes-gene

Paper: PMC12705626
